Paper: PMC12173667
Source: Rummagene, which extracts columns of genes from supplementary tables. Genes are given as human symbols even where the study used another organism, and not in the table's order.

Column: mmc1.xlsx-Data-Gene
Genes (832): CA1, SYN2, SYNGR3, SLC32A1, TPPP3, CDV3, ACTB, ATP5F1D, PYURF, UQCRB, SLC1A2, SOD2, ADRM1, CACYBP, VAPA, CNTN1, STMN1, KLC1, COX19, PLCL1, BABAM1, DAP, MRPL53, ANXA6, CFL1, MFF, UQCRFS1, NRGN, TIMM10B, SF3B5, SERPINC1, MAPK10, TCP1, VPS51, FGA, ATP6V1G1, MBP, CSPG5, PYM1, COX7A2, GLRX5, PHPT1, SSB, TSR2, ECHS1, DPY30, TOM1, CRMP1, AHSA1, APPL1, SNX12, MOB4, ATP5F1C, CISD1, ATP5IF1, NHERF1, COA5, CDS2, GNG7, CRYAB, SCG2, GNG2, BCAN, HNRNPU, CEND1, NOP10, TMSB10, COX5A, C11orf68, SMAP1, RTN4, MT3, PANK2, PIN1, NUCB1, MT1X, CHCHD4, TBCA, AQP4, SDHAF4, ALDH2, CBX5, RPS19, SLC7A5, NSFL1C, DNAJC5, ATP5ME, FABP5, VAMP1, SLC12A5, TIMM9, PARK7, WDR1, TOLLIP, SARNP, AP3D1, COPRS, SH3GLB2, APP, ARPC1A, RBMX, VDAC2, MT2A, SMIM13, EDF1, PFN1, SCOC, GLUL, PPP1R7, SLIRP, SH3GL2, HDGFL3, EPN1, CDC26, SUGT1, SELENBP1, SH3BGRL2, SF3B6, TIMM8A, NDUFAF8, CABLES2, ERH, GJA1, CAP1, PSMA6, NQO2, PFDN1, PAIP2B, ALDOC, PPIL3, CLCC1, FKBP1B, NDUFV3, DBNDD1, NEU1, KHSRP, NCAM1, HSPB1, UBQLN1, CACNG8, CAMK1D, PECAM1, SORBS1, GSTP1, TMEM163, YWHAG, SNRPD3, HNRNPC, PHYHIPL, C17orf100, HIP1R, BCAS1, ANK2, ILDR2, CLTA, VDAC1, PRDX2, DDAH1, SLC2A13, CRIP1, CMPK1, DEFA3, MMP24OS, DDA1, SRRM1, COX7B, ATP5F1E, PPA1, MAP1LC3B, SOD1, SCG3, CTBS, BANF1, SF3B1, TCEAL3, TBC1D17, EPDR1, PBXIP1, MTMR12, RCAN1, PRRT2, HINT1, COX17, PCP4L1, SYNPO, ATG9A, PLEC, GNG5, NDUFAB1, SELENOH, CASKIN1, TSC22D1, ACOT13, ERMN, PPM1B, VDAC3, RPS29, AK1, STIP1, HNRNPDL, SYT1, KNG1, ACVR1B, SEPTIN4, MAG, NBDY, RALBP1, VGF, RBMS2, TUBB3, RPL22, LGALS1, CLIC4, H2BC17, REEP6, RNASE1, SDCBP, RPL38, HBD, PENK, UBA2, VIM, CALM1, SNRPG, GOT2, HSPD1, SH3BGRL3, HINT2, SLC9A6, NDUFS2, YWHAH, MLLT11, FAM169A, ITGA7, SEM1, TAC1, GAS7, PCSK1N, EEF1A1, LYRM4, RTN3, SEPTIN5, ACTA1, AHSG, GLRX, ST13, SYN1, BOLA2, PIP5K1C, FDX2, ATP6V1F, CNP, BORCS7, RETREG3, HMGN1, ZYX, AMER2, PET117, SEPTIN9, VMO1, OXR1, ATP5F1A, TJP2, SNCA, CDC37, NEO1, ATP5PD, KCTD8, SPTBN1, RPL4, PPP1R9B, NCKAP1, CAMK2A, MAP1LC3A, NCOA7, ABAT, TUBB4A, NDUFC1, SERPINB1, B2M, HNRNPUL2, FAIM2, H2BC18, DCLK2, REPS1, ZSCAN18, ADCYAP1, CCDC124, CA2, TXNDC17, CAMK2B, SUMO3, RAD23A, NEDD8, FKBP1A, NDUFB10, NAPG, AMD1, ABRACL, MRPL55, AKR1A1, KGD4, NPTXR, ENY2, GAP43, HEBP1, ATP6V1E1, MAP2K4, SERPINB6, SLC1A3, SYN3, TSC22D3, FTH1, MRPL52, NDUFA6, FGB, PALM, GRB2, COXFA4, SEPTIN2, NPY, PCSK1, H3C1, MYDGF, CARHSP1, CNN3, VCP, HCN1, AHNAK, PALM2AKAP2, MT1E, TOM1L2, CLU, POLR2K, SST, BOLA1, CORO1A, DMTN, CASTOR2, UBE2V2, EEF2, HSP90AA1, PRDX6, BASP1, PCSK2, UQCC6, ALB, NCAM2, PTPRD, GOLGA2, EPS15, VSNL1, UBXN1, PCNP, RANBP1, ALDOA, TTR, PRDX3, TCEAL6, PRDX1, WIPF3, UBL5, PKIA, CHCHD2, EZR, MAPT, CARMIL2, CFL2, CHCHD10, RPS12, NDUFB1, CCT3, ALDH6A1, OCIAD1, SORT1, FLYWCH2, SLC4A4, SCG5, GSN, BBLN, FTL, UBA1, PTRHD1, YWHAE, CPLX3, CMC4, BSN, MUSTN1, DPYSL2, DEFA1, SARS1, PCBD1, ACYP2, PMP2, VAMP2, NEFM, COX6B1, COX4I1, SYNGAP1, ABCF1, PVALB, THEMIS, SETD3, SVOP, FABP7, GCHFR, CCT5, IST1, TXNL1, RPLP0, CTSD, SORBS2, MYCBP, GABARAPL2, CAST, JPT1, AHCYL2, TUBB2A, FABP3, PLCB1, NDUFS5, HP, ATOX1, PEA15, PPIL1, YTHDF3, TMSB4X, WIPF2, EIF1, SV2A, BOLA3, ATP2B2, ACTC1, ARHGDIA, NUDC, HSPA1A, SLC6A17, RPL30, ESD, H2BC21, PDCD5, MTPN, UBE2L3, CKB, DSTN, INA, SART3, CRBN, PGK1, TAGLN3, EIF4H, NME1, CLPTM1, GFAP, SLC1A4, LOC102724023, CDC42EP4, PEX14, BAG3, NDUFS6, HNRNPA1, UBE2E2, NDUFS4, MAPRE1, HNRNPA3, UBC, CARTPT, COL4A2, PDCD6IP, AMPD2, ETFA, MAP6, AARS1, HNRNPK, DYNLL2, YWHAZ, SLC9A1, NANS, AMPH, MAP2, NDUFA7, PPIA, CCK, PKIG, SSBP1, NME2, TCEAL5, AKAP12, ALDH7A1, ENO1, GMFB, PLLP, TUBB, PCDH9, ATP2B4, SNAP25, IDH3A, CTNNBIP1, ATP6V1A, MCRIP1, DYNC1LI2, HSPA8, TMPO, ADD1, SV2B, MRPL54, AKR7A2, CFDP1, DYNLRB1, SLC3A2, HMGN3, CHL1, CHGB, CKMT1A, GPRIN1, FHIT, TMEM68, ELOB, DBNDD2, ADD3, ATP5PO, JPT2, PPP1R2, DPYSL5, PCP4, CTBP1, COTL1, EPB41L1, LYRM9, HSP90AB1, MAP1B, GYG1, FAM107A, PRUNE2, SH3BGRL, VAMP5, RNF14, UBE2V1, PDXK, YWHAQ, SNX3, LYRM2, UBE2N, BIN1, NAPB, SCP2, PTPRN2, HNRNPD, STXBP1, H3-4, SYAP1, ARPP21, SHROOM2, TPPP, RPS14, ACO2, RETREG2, DPYSL3, FKBP2, SRP9, RPS28, PPP3CA, CNRIP1, MYLK, ANAPC13, VAT1L, TAX1BP3, TMOD2, GAPDH, CTSL, CPLX1, ACBD7, SNRPF, PPP2R5D, TCEAL1, ATP1A3, ATP5PF, OGDHL, MAPRE2, SNCB, ADIRF, ABHD10, ENSA, PFN2, NENF, DCD, ABI2, CSE1L, NDUFA2, TIMM13, NAP1L4, SYT3, NDRG2, PPP3CB, RPL23, TPD52, HMGN2, TUBA4A, PPP2R2A, CSTB, TUBA1B, TMSB15A, NLGN2, LAMTOR5, TPD52L2, ATP8A1, HSPE1, TCEAL7, CLUH, MYL6, SERBP1, STMP1, FEZ1, ATP5MK, GON7, PKM, SPART, PRDX5, PDHA1, SUB1, BBIP1, CLTB, NUCKS1, SYNGR1, HGS, DBNL, GNB2, CTTN, FKBP3, PAFAH1B1, EIF4EBP2, HBB, LDHB, HEPACAM, HSBP1, EFHD2, DTNA, CTSB, GOT1, ARPC5L, EPB41L2, NUP50, TIMM10, COX6A1, BSCL2, SLC6A7, SIRPA, PTMA, SLC17A7, SCAMP3, EPB41L3, MAPRE3, TUFM, AP1B1, TF, HYPK, SPTAN1, GNB1, ASRGL1, FKBP4, RAP1GAP2, DAG1, RPS21, GCSH, CHMP2A, AAK1, POLR2M, TCP11L1, NDUFA5, SLC39A10, HAPLN2, CKS1B, HDGF, HOPX, SLC23A2, SFXN1, COA4, TXN, RTN1, PGAM1, HSPA9, HNRNPA2B1, DNM1, HMGB1, SEMA4D, UFM1, PRR36, PCMT1, SAA1, PCLO, PRRT1, NUCLEOLIN, PFDN6, MINDY1, SERPINA3, SPP1, ACOT7, SLC4A10, ATP6V1G2, GABARAPL1, PSMD2, PACSIN1, AHCYL1, PKIB, NEFL, COX5B, DBN1, OXCT1, ADD2, PPP1R1B, FAM107B, ACYP1, RPLP2, MARCKSL1, APOA2, REEP1, H2AX, PHGDH, ISCU, R3HDM1, BCL2L13, ETFB, CYCS, H2BC4, RPS27, PURA, EIF4B, CST3, GORASP2, CHCHD7, TPP1, SLC8A1, PPP1R1A, TRIR, SUMO2, MDH2, NEBL, MAP1A, TAGLN, COPS9, CRIP2, UCHL1, EIF1B, CDIP1, PAM, REEP2, GPX4, LYRM7, GNG11, AKR1B1, LMNA, CPLX2, DBI, RPS20, NACAD, SVIP, TRIM28, MAP2K1, PEBP1, ARPP19, SCAMP1, CYB5A, UBB, LBH, MAP4, LSM3, CMC2, MCFD2, DTD1, MRPL33, TUBB4B, ARSB, MARCKS, HBA1, MOBP, PTMS, TPI1, VAMP3, CORT, CAMKV, GRHPR, LASP1, MRPL14, AIMP1, TSTD1, EEF1A2, YWHAB, S100A9, TMA7, RPS17, NFASC, AGFG1, SYNJ1, SYMPK, PCBD2, SNAP91, COA6, VAPB, DYNLL1, CRTC1, FGF1, GNPDA1, CRACDL, SNCG, DEK, CHGA, TXN2, VIP, CAMK2N1, PDAP1, TKT, RCAN2, COX7C, PRRT3, ZNF706, DNAJC6, GLUD1, AAMDC, AIF1L, SH3GL1, ARRB1, NAP1L1, ENO2, CMC1, UBQLN2, UQCRH, MIF, NDUFA8, ACTG1, TBCC, PRNP, KCNQ2

Column: mmc2.xlsx-Data-Gene
Genes (948): KNG1, VAMP1, EIF4EBP3, SCG2, MAG, CMPK1, MAP7D2, CLUH, UBE2E2, MTMR12, NDUFS4, BASP1, NENF, TMPO, FAM169A, SAA1, COX7B, CENPS, DYNLL1, ENO1, LSM2, MMP24OS, ZFR, UBE2V2, TUBA1B, NDUFA5, H2AX, ANK2, NDUFA6, SCAMP1, AAMDC, SLC32A1, ABRACL, BBIP1, NME2, PCDH9, ZYX, IDH3G, COX14, PCMT1, ARRB1, ABI2, HNRNPA1, ATP6V1A, TUBB2B, LSM3, ATG9A, ALDH2, ELOB, SLC12A5, GLUD1, CNDP2, PDHA1, UQCRH, TPD52L2, TXNDC17, CRBN, AMPD2, PAM, PPP1R12A, COA5, GRHPR, MAP2K4, UQCRB, NDUFA3, AHCYL1, PVALB, PALM2AKAP2, FGF1, HNRNPC, SLC1A2, ETFB, SVIP, COX6A1, PDCD6IP, DCLK2, UBA1, RTN1, TRIM2, ADD3, SYNPO, CTNNBIP1, TUFM, PRRT1, SORBS1, GPRIN1, TIMM8B, PTGR3, NQO2, KGD4, H1-4, BOLA1, AKR1A1, UFM1, C1orf198, CTNND2, NPY, DYNC1LI2, MOB4, VCL, SEC24B, EPS15, B2M, CCK, PYURF, PRRT2, GORASP2, VIP, TMSB15A, ATXN2L, MCFD2, VDAC3, NEBL, CAMSAP2, LASP1, GNG5, GNG2, RPS12, HBB, RPS14, LDHB, SLC6A17, ITGA7, VPS51, NUCKS1, GSN, CHCHD4, APOC1, PARVA, SARNP, HEBP1, BOLA2, PSMA6, H2BC4, TUBA8, ADD2, MAP1A, SST, SIRT2, MUSTN1, NDUFV3, OCIAD1, BRCC3, HOPX, EIF4B, GLUL, AHCYL2, AMD1, SLC8A1, NME1, POLR2M, CLCC1, NDUFS2, ATG12, CORO1A, NAP1L4, ATXN2, PIANP, ISCU, HSPA8, CLPTM1, HSPA1A, NBDY, PPP1R2, MCRIP1, UBE2V1, NDUFAB1, PPP1R9B, HEPACAM, HIP1R, NEDD8, REPS1, SNRPD3, CA2, GRAMD2B, CAST, SSBP1, EIF4H, ELOC, CABLES2, CAMK2B, C11orf68, NDUFA2, HNRNPD, MARCKSL1, DTD1, FGB, CD99L2, MOBP, TIMM9, PLCL1, RPL23, NUDC, TAF10, PRR36, PTPRN2, CAMK2N1, APP, ACTG1, TOM1, NRGN, AGFG1, TUBB3, MYCBP, SNAP25, AQP4, CHGA, SPART, H3-4, ARSB, ACP1, EIF4EBP1, LYRM7, SERPINC1, HNRNPH1, CDS2, ACAA2, ETFA, ENSA, UCHL1, SH3BGRL3, FKBP3, NDUFA8, TPD52, NDRG2, PAFAH1B1, PHPT1, MFF, ADD1, OXR1, UBE2N, CHCHD2, AKR1B1, PTPRD, REEP6, VDAC2, FHIT, NSFL1C, WASF3, TSTD1, YWHAE, ACYP1, ATP5F1E, CNN3, COX4I1, ATP2B4, TOM1L2, GNG11, LYRM4, NDUFC1, COX5B, ADRM1, SHROOM2, SDHAF4, GNG7, MARCKS, TMOD2, RANBP1, SEPTIN4, VAT1L, CKB, CAMKV, STMP1, CDC42EP4, CTBS, DPYSL2, AMPH, SLC25A22, PSMB1, CNP, SEPTIN9, CASKIN1, CAMK1D, CCT5, TXN, STXBP1, SELENBP1, ADAM9, RPL38, YWHAG, S100A10, GPX4, NAA30, PPP1R7, ACO2, SEPTIN2, TMA7, WBP2, ABCF1, PTGES3, UQCRFS1, ALDH7A1, SAA2, NEO1, EDF1, BOLA3, DSTN, LYRM9, VIM, RNH1, SF3B6, NCKAP1, CRMP1, MAP1B, CISD1, TCP11L1, TOLLIP, CARTPT, BIN1, PENK, BCL2L13, HDGFL3, SNCA, GCHFR, NCAM1, ACTC1, VTA1, HDGF, DPYSL3, MRPL33, NUP50, CMC1, PKIG, ARPC5L, DPY30, ZNF706, COX7A2, UBA5, UBQLN1, SYAP1, MT1X, HSPB1, ADCYAP1, GAPDH, COX7C, PRDX5, TIMM10, SERPINB6, VDAC1, PHGDH, TBC1D17, NDUFS5, CALB2, SIRPA, PPP2R2A, VPS29, JPT2, FABP5, ABI1, NOLC1, SPTAN1, CRIP2, TKT, PPM1B, RPL4, GABARAPL2, PCBD1, STMN1, SORBS2, ARPC1A, RAD23B, SRRM1, GABARAPL1, NEU1, JPT1, SLC25A6, PEX5L, SVOP, MLLT11, CCT2, FUS, H2BC18, MAPRE2, SCG3, KHDRBS1, BTBD8, PBXIP1, SORT1, FAIM2, SRP9, SUMO3, CAMK2A, BANF1, AP1B1, TUBB, DDT, CHGB, SEMA4D, PRKRA, COX5A, PSMD2, SCOC, C19orf53, ATP5PD, AKAP12, APLP1, COX17, SERPING1, TXNL1, OGDHL, ILDR2, CMC4, ST13, PGAM1, CHL1, FKBP1B, NDUFV1, KCTD8, NPM1, CPLX1, LMTK2, NDUFB4, ESD, VTN, MYDGF, EPDR1, PDCD5, CHMP6, SUGT1, COA6, MAP2, SAFB, BORCS7, COX7A2L, SSB, BSN, VMO1, LGALS1, NAPG, CHCHD7, HNRNPUL2, ACTB, TCEAL3, CDIP1, YWHAQ, HMGN1, AIMP1, ATP5MK, UBL5, HNRNPDL, SLC9A1, POLR2K, RTN3, ATP5F1C, GON7, HP, AKR7A2, ATP2B2, ALB, NACAD, NAPB, SRGAP3, MT1E, CRTC1, SF3B1, KCNQ2, DBNDD1, MAPRE1, RPS20, WIPI2, SLC30A1, HGS, CTNNB1, FARSB, TAGLN3, PRDX3, IDH3A, PYGB, TTR, NBL1, RPLP2, SNCB, NDUFB1, UBC, MYLK, GCSH, ARHGEF2, ATP5PF, PTPRN, DMTN, AKAP1, SCP2, SYT1, GNG3, SYN1, TRIM28, RBMX, CMC2, CLIC4, APOA2, ACBD7, DLG4, EIF5A, PEA15, CRYAB, TAC3, EEF1A1, EIF1, AKAP19, ANAPC13, NLGN2, MIF, ATP5PO, MAP4, SV2B, GLRX, TUBB2A, DDA1, HINT1, SERPINA3, LAMTOR4, SMAP1, LSM6, AHNAK, PPDPF, MAPRE3, FKBP2, AMER2, MAP1LC3B, EEF1A2, HNRNPA2B1, SNCG, GMFB, RAP1GAP2, DAG1, ACYP2, EPB41L1, MBP, WDR1, HSPD1, HSP90AA1, DEFA1, HAPLN2, RPLP0, INA, TCP1, CORT, VCP, MAP6D1, SLC38A3, PDHB, INPPL1, H3C1, PKIA, GNB2, DBNDD2, DBNL, AK1, CFDP1, ANXA6, SYN3, ECH1, VAMP2, MRPL52, PMP2, MYL6, CD109, CCT3, BCAN, ATP1A3, MT1F, CRACDL, SBF1, S100A9, ARHGDIA, NEFL, VSNL1, PPIA, CNRIP1, FGA, SLC7A5, NDUFAF8, ALDH6A1, PRDX1, SERPINB1, NDUFA7, OXCT1, REEP1, SELENOH, NEFM, CARMIL2, SFXN1, MDH2, PEX14, TMEM163, PFN1, TCEAL6, CYB5A, SNAP91, PDLIM5, TSC22D1, VGF, UBA2, SV2A, SEPTIN5, HSPE1, SDCBP, RETREG3, AP3D1, CDC26, PPP1R1A, TF, YWHAH, CALM1, EPB41L3, TUBA4A, SH3GL2, SUB1, KHSRP, CFL1, CLU, SLC17A7, WIPF2, PLCB1, EFHD2, DDAH1, PTMA, CRH, CHCHD10, TRIAP1, CLTB, PPA1, CSPG5, SOD2, AMPD3, FARSA, VAPA, PABPN1, HMGN3, FTL, LYRM2, HSBP1, CARHSP1, COX19, PDXK, BSCL2, PCBD2, SYN2, HEXA, MAP6, PDAP1, CTSL, HNRNPK, TAX1BP3, ENO2, PFN2, TCEAL5, CYCS, SOD1, ATP8A1, TCEAL1, CPLX3, COX6B1, PIN1, TIMM8A, PKM, DNAJC5, RPS19, TAGLN, ABHD10, CAP1, BAG3, NUCB1, TPPP3, STIP1, MRPL53, GNB1, DCD, GNPDA1, PFDN1, LSM7, ARPP19, COA4, GAS7, MAP2K1, HCN1, NDUFB3, NDUFS6, MT3, HBA1, RPSA, DBN1, DDX1, RPLP1, RALBP1, PCSK1N, YTHDF3, MTPN, LOC102724023, EPN1, ATP5ME, PCNP, VAPB, CEND1, SERPINA1, PAICS, VCAN, SNX1, EZR, DMD, CBR1, CDC37, NAP1L1, SLIRP, NCOA7, UQCC6, LAMTOR5, SLC1A3, CSTB, PACSIN1, ATP6V1E1, PURA, HBD, LNPK, TSC22D3, PPP3CA, SUMO2, CBX5, DCTN6, DEFA3, DEK, ALDOA, TUBB4A, SMIM13, ZSCAN18, RCAN2, GLRX5, LBHD2, SKP1, CRIP1, YWHAZ, EIF1B, ATP6V1G2, FKBP1A, EEF1D, HSP90AB1, HYPK, TIMM13, NDUFA1, ACOT7, PRUNE2, GFAP, KIF5A, PSPC1, COPS9, DYNC1H1, MICOS13, PRNP, PCSK2, SLC2A13, DNAJC6, SF3B5, TSR2, UBE2L3, TRIR, HNRNPU, TJP2, PCDH1, DNM1, HMGN2, HNRNPA0, MRPL14, BBLN, PRRT3, GGT7, FABP3, CNTN1, NHERF1, NOP10, ERH, GRB2, H1-2, ENY2, FABP7, CAMK2G, MRPL55, SEPTIN8, VAMP5, GJA1, HMGB1, NANS, MAPT, PRDX2, SLC4A10, AAK1, SERBP1, ABAT, SVBP, GOT1, ATP5F1A, PPIL1, VAMP3, PCP4, MRPL54, FAM107B, ATOX1, NCAM2, SNX12, UBQLN2, CACYBP, SLC25A5, PARK7, DTNA, NEFH, SH3BGRL, H2BC21, PCP4L1, TPPP, ERMN, EIF4EBP2, COXFA4, GAP43, ALDOC, SNX2, TMSB4X, PKIB, ATP6V1F, MT1G, ACSS3, RUFY1, GSTP1, NIPAL3, PANK2, TMSB10, NUCLEOLIN, PPP1R1B, PPP3CB, RPS28, FDX2, KLC1, CHMP2A, DPYSL5, CORO1B, RPS21, SYNGR3, CNN1, MT2A, PIP5K1C, CTBP1, ABLIM1, ATP5IF1, PRDX6, FKBP5, SNRPG, EEF2, MINDY1, SEPTIN7, ATP6V1G1, S100A11, FKBP4, BCAS1, FAM107A, CDV3, CST3, SPTBN1, DAP, SARS1, TARS3, TPI1, SYMPK, AIF1L, SART3, FLYWCH2, FEZ1, UBB, TBCA, FTH1, NPTN, SLC39A10, REEP2, SNX3, CTSB, CLTA, SYNJ1, CKMT1A, AARS1, PGRMC1, SH3GL1, PEBP1, SH3BGRL2, LZIC, PET117, SFPQ, GYG1, PGK1, LMNA, CACNG8, STK32C, TXN2, ATP5F1D, SEM1, DBI, SCG5, EPB41L2, NDUFB10, RPS29, AHSG, CKS1B, SRI, CPLX2, MDH1, HSPA9, PTMS, SLC3A2, SH3GLB2, TCEAL7, PFDN6, TPP1, NPTXR, MAPK10, RBX1, SLC9A6, RPL30, DYNLRB1, ADIRF, TOMM5, IST1, WIPF3, EIF4G1, S100B, RTN4, PALM, RAD23A, CCDC124, COTL1, ECHS1, COPRS, CASTOR2, CFL2, UBXN1, ARPP21, PCSK1, HNRNPA3, TIMM10B, CA1, THEMIS, TUBB4B, RPL22, SPP1, MAP1LC3A, GOT2, PAIP2B, CTTN, ASRGL1, YWHAB, RETREG2, DYNLL2, RPS17

Column: mmc3.xlsx-darkmagenta_TMSB4X-Gene
Genes (16): UBB, TMSB4X, PCP4, ATP5PF, COX7A2, CEND1, SNCB, NRGN, TSC22D1, AQP4, TMSB10, RTN4, PRRT2, DBI, GFAP, BASP1
